Paper: PMC6886503
Source: Rummagene, which extracts columns of genes from supplementary tables. Genes are given as human symbols even where the study used another organism, and not in the table's order.

Column: supp_gr.251983.119_Supplemental_Table_S6.xlsx-Sheet1-Supplemental_Table_S6_qPCR_primer_sequences_used_in_this_study
Caption: Supplemental Material
Genes (9): BOLA3 SDHD MT-ATP6 NDUFB7 SDHB GAPDH UQCRC1 DDT NDUFA2
